Paper: PMC3246544
Source: Rummagene, which extracts columns of genes from supplementary tables. Genes are given as human symbols even where the study used another organism, and not in the table's order.

Column: v1.xml-Table_1-hH1HR-β2Hom
Genes (9): H1-1, H1-10, H1-2, H1-3, H1-4, H1-5, H1-6, H1-7, H1-8
